Paper: PMC12406259
Gene lists read by software from the paper's tables and supplementary files (Rummagene). Names were converted to human gene symbols, whatever the organism studied; row order is not kept.

Column: v1.xml-Table_1-Proteins
Genes (27): A4GALT AK1 ANGPTL4 CFB CNPY3 CTSA FLRT3 GNPNAT1 GPNMB LDHA MICB MMAB MST1 NID2 NRP1 PARK7 PLA2G12B PLXND1 RTP4 SCG3 SERPINA1 SERPINB13 SHMT1 SWAP70 TGFBI TREML2 TSG101

Column: v1.xml-Table_2-Proteins
Genes (24): AKR1C4 ANXA4 ASIP CCDC134 CPNE1 CSK CTSS FGF7 FH GDI2 GSTM1 GSTM3 GSTM4 LAYN LEAP2 NTN4 POGLUT3 PPCS RSPO3 SEMA4A SH3BGRL2 SNUPN SPON2 TLR1

Column: v1.xml-Table_3-Genes
Genes (13): CCDC134 CPNE1 CSK CTSA CTSS GDI2 GNPNAT1 GSTM1 GSTM3 GSTM4 SEMA4A SHMT1 SNUPN
